Source: Rummagene, which extracts columns of genes from supplementary tables. Genes are given as human symbols even where the study used another organism, and not in the table's order.

Genes (7): ALCAM CD34 CD47 ITGAV ITGB1 NT5E THY1
Column: ijms-26-00390.nxml-Table_4-CD_Markers

Paper: PMC11720846
